Paper: PMC6156855
Gene lists read by software from the paper's tables and supplementary files (Rummagene). Names were converted to human gene symbols, whatever the organism studied; row order is not kept.

Column: 12879_2018_Article_3399.nxml--Unnamed_0
Caption: the number of episodes of syphilis (Rho = − 0.42; P = 0.050; Table **3**)  Spearman’s correlations between plasma cytokine and chemokine concentrations at the time of syphilis diagnosis and number of prior diagnoses of syphilis (baseline and repeat infections combined, N = 22)IFNαIFNγIL1βIL12p40IL12p70IP-10MCP-1CCL3CCL4IL-4IL-5IL-6IL-7IL-8IL-10IL-17A
Genes (10): CCL2, CCL3, CCL4, CXCL10, IL10, IL17A, IL4, IL5, IL6, IL7
